Source: Rummagene, which extracts columns of genes from supplementary tables. Genes are given as human symbols even where the study used another organism, and not in the table's order.

Genes (5): ACTB, ESR1, MKI67, PGR, VIM
Column: diagnostics-16-00460.nxml-Table_1-Gene_Symbol

Paper: PMC12896869
